Paper: PMC11118464
Gene lists read by software from the paper's tables and supplementary files (Rummagene). Names were converted to human gene symbols, whatever the organism studied; row order is not kept.

Column: media-4.xlsx-amastigote_C3bi-0_5_h
Genes (48): CAMK1, CSNK2A1, JAK3, CAMK1G, ERBB2, PAK5, TEK, MAPK14, MAPK10, TGFBR2, MAP3K8, ACVRL1, PIM3, SRPK1, CSNK1G3, CLK3, MET, EPHB3, MST1R, ACVR1, IRAK1, MAP2K1, PIM2, RAF1, GSK3B, MAPK3, CSNK1A1, IKBKB, MAPK1, DYRK1A, TXK, DDR2, PAK6, SLK, NEK11, STK38, LCK, PLK2, CHEK2, SGK1, ROCK2, AKT1, NLK, SRMS, CDK3, MAP3K5, CSNK2A2, RPS6KA2

Column: media-4.xlsx-amastigote_C3bi-3_h
Genes (44): MAPK3, IRAK1, SIK2, CAMK1D, CAMK4, TGFBR1, PRKG1, IGF1R, ABL1, CSNK2A2, NTRK1, ALK, PHKG1, RET, FLT4, STK16, PKN2, JAK1, ACVR1B, ROCK2, WNK2, LRRK2, ERBB2, PRKACA, MAPK11, MYLK2, ROCK1, CAMK1G, CDK6, CSNK1G3, FGFR4, RAF1, NEK2, ULK1, PBK, HASPIN, GRK5, DYRK2, MST1R, CDK7, CAMKK2, STK38, PRKCA, TTK

Column: media-4.xlsx-amastigote_C3bi-24_h
Genes (44): MAPK3, CSNK1G2, PTK6, OXSR1, ROCK2, CSNK2A1, ACVR1B, GSK3A, IKBKB, NTRK1, PHKG2, AKT1, CHEK2, MET, MAPKAPK3, STK25, EPHA6, FRK, STK26, FLT4, HASPIN, MAP3K2, PIM1, RAF1, DYRK2, WNK3, EPHB2, MUSK, JAK3, PRKX, MAP3K20, GRK7, TAOK1, PRKCA, SLK, STK10, CSNK1A1, EPHB3, PRKCE, NEK7, STK16, CAMK2G, PRKACA, FGFR3

Column: media-4.xlsx-amastigote_C3bi-72_h
Genes (41): CSNK1E, MAPK12, TEC, MKNK1, EPHB1, PHKG2, PRKCH, ROCK2, MAP3K8, PRKCI, SRMS, DDR2, NEK2, NLK, RAF1, IKBKB, CHEK1, MAPK3, PIM2, GRK5, AXL, STK39, ERBB4, VRK1, EPHA6, WNK2, NEK6, NEK11, MAP3K20, CSNK2A1, GRK7, MST1R, HIPK3, LCK, HIPK2, RPS6KA2, JAK1, BLK, DYRK4, EPHB3, ROS1

Column: media-4.xlsx-amastigote_IgG-0_5_h
Genes (48): MAPK3, JAK3, FRK, ACVR1B, BRSK1, MAPK8, GRK7, STK26, MAPK14, CDK6, RET, KIT, RAF1, NEK3, MAP4K4, PBK, PLK2, CAMK1G, EPHA1, OXSR1, MET, JAK1, NTRK1, BRSK2, IRAK4, DYRK4, CDC42BPB, PRKG1, PRKD3, PKN2, GSK3A, HIPK1, ARAF, WNK2, SRPK2, FLT4, NEK7, MAPK10, EPHB4, MKNK1, CDK7, MAPKAPK3, PHKG2, TEC, SLK, STK25, ROS1, CSNK2A1

Column: media-4.xlsx-amastigote_IgG-3_h
Genes (41): MAPK3, CLK4, MAPK8, WNK2, TEK, EPHA2, FGFR2, ACVRL1, CSNK1G2, CAMK4, JAK1, PRKX, STK16, MAPK14, PRKCQ, ABL1, CAMK2A, TAOK1, PIM3, ERBB2, PDGFRA, CSNK1D, PHKG2, FGFR3, GSK3A, BTK, RPS6KA4, MAPK11, MKNK2, SRMS, IRAK1, RPS6KA2, ALK, CAMKK2, VRK1, DDR2, RAF1, IKBKB, MAPKAPK3, ACVR1B, CAMK2G

Column: media-4.xlsx-amastigote_IgG-24_h
Genes (44): ROS1, RET, KIT, NEK2, PRKX, ACVR1, ABL1, TAOK3, TYRO3, EPHA6, DAPK3, PBK, CDK6, RAF1, MAPKAPK5, WNK2, NTRK1, PTK6, GRK2, DYRK4, HIPK4, ERBB4, ROCK2, PRKACG, NEK3, MAP4K5, JAK2, PIM2, MAPK11, CSNK1G1, PAK6, HIPK1, GRK7, LIMK1, SIK2, RPS6KA4, HIPK2, ACVR1B, IKBKE, ERBB2, MAPK12, PRKCI, OXSR1, PHKG2

Column: media-4.xlsx-amastigote_IgG-72_h
Genes (45): MAPKAPK3, LTK, FRK, HIPK2, MET, MST1R, CSNK1D, SRMS, EGFR, HASPIN, PRKACA, WNK2, CSNK2A2, ULK1, ALK, RET, MAPK14, RPS6KB1, PRKCH, PBK, SIK2, MAPK10, PRKCZ, RAF1, NEK3, TAOK1, IRAK1, ACVR1, CSNK2A1, SLK, TEK, WEE1, TGFBR2, ABL2, STK16, NEK6, PRKCE, LYN, PLK2, NEK7, CLK1, PDGFRB, TAOK2, NEK1, ACVR1B

Column: media-4.xlsx-promastigote_C3bi-0_5_h
Genes (44): EPHB1, MARK1, PKN2, ULK3, HCK, MELK, CSNK1E, STK39, CSK, PRKCE, RPS6KB1, MET, IGF1R, EPHB3, ACVR1B, EPHA6, WNK2, CSNK1G1, MKNK1, NEK2, RAF1, PRKCQ, SYK, JAK1, PLK2, MYLK2, FGFR2, STK26, TYK2, AKT1, HIPK4, PAK5, CSF1R, MINK1, NEK3, CLK3, DAPK2, GRK2, MAPK13, MAPK1, ACVRL1, TEC, EPHA3, MKNK2

Column: media-4.xlsx-promastigote_C3bi-3_h
Genes (44): TXK, MAPK12, STK16, DYRK4, TYK2, LYN, AKT3, TEK, HIPK4, TYRO3, RIPK2, IRAK4, IGF1R, NEK3, TNK2, KDR, MAPK14, EPHA7, BRSK1, MAPK1, MST1R, LIMK1, AKT2, HCK, ERBB2, CSNK1D, CDK5, MAPK13, PRKCZ, PLK1, STK11, CDK9, INSRR, ERBB4, WNK2, CAMK4, MAP3K14, TGFBR2, MAP3K8, IKBKB, NEK1, MAP3K20, NEK7, TTK

Column: media-4.xlsx-promastigote_C3bi-24_h
Genes (42): MAPK11, PBK, MAP3K14, NEK7, ACVRL1, INSR, IGF1R, NEK3, PRKG1, RPS6KA4, MAPKAPK2, CSNK1D, PHKG2, EPHA1, PRKACA, NUAK2, DYRK1B, EPHB3, ACVR1B, CAMKK2, PIM3, DYRK2, NEK2, FGFR4, EPHA7, WNK3, ULK2, MAP2K2, FGFR3, PAK6, MARK1, CHEK2, OXSR1, SIK2, BLK, MAP3K2, MAPK12, PIM1, FRK, SRMS, AKT1, HIPK4

Column: media-4.xlsx-promastigote_C3bi-72_h
Genes (41): MKNK2, ARAF, CSNK1A1, IKBKB, CSNK1E, CHEK1, ULK2, EPHA7, FLT3, MET, MAPKAPK3, NEK7, CAMK1D, MAP2K2, TGFBR2, ACVR1B, BMX, RIPK2, CSF1R, WNK2, PDGFRB, DDR2, PIM3, DYRK2, CDK4, HIPK3, MINK1, PRKCQ, PDGFRA, HIPK1, MAP3K5, ZAP70, WEE1, LTK, ACVR1, MAPK3, NEK3, VRK1, RPS6KA6, FRK, MAPK12

Column: media-4.xlsx-bead_C3bi-0_5_h
Genes (48): AKT1, CAMK1G, CSNK1A1, DYRK1A, IKBKB, ROS1, STK38, PHKG1, PTK6, MAPK10, FGFR2, ERBB2, MAPK1, GRK2, RPS6KA2, DYRK4, PRKCE, HIPK3, PRKCZ, MAPK3, PRKD2, TXK, ERBB4, CDK3, CDK1, ROCK1, BLK, KIT, DAPK3, WEE1, JAK3, CSNK2A2, FLT3, HIPK4, ROCK2, FLT4, EPHB3, PDGFRB, MKNK1, MAPKAPK3, CSNK2A1, CSF1R, MAP3K8, ULK1, PRKD3, RET, CDK5, SLK

Column: media-4.xlsx-bead_C3bi-3_h
Genes (42): SIK2, FRK, GRK2, MAPK3, CLK3, MAPK13, PAK4, MAPKAPK5, PBK, NEK2, NEK3, STK16, EPHA4, JAK3, HIPK3, BLK, MAP3K14, MAPKAPK3, KIT, PRKCZ, TEC, CAMKK2, NEK11, FLT4, EPHB2, EPHB4, ALK, CAMK1G, MAP2K2, IRAK1, CHUK, STK26, DYRK3, NEK7, MARK4, MAPK8, ACVR1B, OXSR1, EPHB3, ERBB2, ACVR1, ROCK2

Column: media-4.xlsx-bead_C3bi-24_h
Genes (41): ARAF, NEK11, NEK3, FRK, CDK5, ULK1, MAP3K5, CAMK2D, DYRK4, ACVRL1, ACVR1, MAP4K5, EPHA5, CSNK2A1, CAMK1D, HIPK3, CSF1R, CSNK1D, OXSR1, NLK, PHKG2, EPHB4, EGFR, SIK2, LIMK1, SRPK2, PLK2, EPHB3, ACVR1B, CAMK2A, FGFR4, BRSK1, RPS6KA2, NEK2, FES, MET, BLK, ERBB2, NEK6, CAMK4, CSNK2A2

Column: media-4.xlsx-bead_C3bi-72_h
Genes (47): STK10, PIM2, MAPK12, TTK, CSNK1E, MAP3K2, FLT4, HIPK4, PBK, DYRK2, PRKCD, PRKG1, CLK3, EPHB2, CSK, MERTK, RPS6KA3, MAPKAPK3, NEK7, OXSR1, NEK1, ITK, NTRK2, ROCK2, MAPK3, EPHB3, MAPKAPK5, CLK4, PKN2, ABL1, CAMK1G, INSRR, MKNK1, EPHA4, WNK2, MUSK, MYLK2, CSNK2A2, EGFR, MET, NEK6, SRMS, HIPK1, SRPK2, MST1R, NTRK1, STK26

Column: media-4.xlsx-bead_IgG-0_5_h
Genes (40): MARK4, CSNK2A1, MAPK14, MAPK8, ROCK2, KIT, LIMK1, DMPK, CAMK2A, ABL2, CSF1R, CSNK1E, AKT2, TGFBR1, PIM3, TYRO3, CSNK1G3, PBK, JAK1, STK10, IGF1R, MET, RPS6KA6, PNCK, FRK, JAK3, EPHB3, ACVRL1, PRKCB, ULK1, BRAF, TSSK1B, RIPK2, NEK6, AURKB, PAK6, EPHA7, NEK11, LYN, MAPK11

Column: media-4.xlsx-bead_IgG-3_h
Genes (40): PKN2, PRKCQ, MAPK3, PBK, PIM1, HIPK4, NEK7, VRK1, MUSK, PDGFRB, CSNK1E, TEC, EPHA8, TYRO3, STK16, IRAK1, MAPKAPK5, PRKACA, ULK1, MAP3K8, RPS6KA4, CSF1R, NEK3, GRK2, WEE1, RIPK2, PRKCD, ERBB2, PAK6, AKT1, MAP4K2, JAK1, OXSR1, AURKA, FLT3, RPS6KA6, SRMS, MAPK12, ACVRL1, CSNK1G3

Column: media-4.xlsx-bead_IgG-24_h
Genes (41): PKN1, CSNK1G2, HIPK4, PRKCE, DYRK4, CSNK1D, DAPK3, MET, AURKC, MAPK1, AURKA, MAP2K2, LTK, CSNK2A2, NEK11, HIPK3, EPHA8, EPHA6, WNK2, TYK2, NEK7, PIM2, PLK2, ERBB4, EGFR, CLK1, CSNK1A1, EPHB3, TSSK1B, MAP2K1, MAP3K14, TSSK2, ROS1, NEK3, CSNK2A1, TXK, SIK2, MYLK2, CDK1, JAK3, MERTK

Column: media-4.xlsx-bead_IgG-72_h
Genes (42): TXK, MAPKAPK3, MERTK, ACVRL1, TGFBR1, VRK1, ABL1, NTRK1, MKNK2, CSNK1G2, MAP3K5, INSRR, CDC42BPA, TAOK2, CHUK, BTK, MKNK1, WEE1, SRPK2, NEK3, EPHB3, CSNK2A2, TTK, CAMK4, ERBB2, ABL2, FGFR3, ROCK1, CSNK1G1, MAPK10, DDR2, BRAF, CSNK2A1, ULK1, SGK1, JAK2, ACVR1B, CDK3, MAPK14, EPHA5, NEK11, PLK3
